Paper: PMC9892186
Source: Rummagene, which extracts columns of genes from supplementary tables. Genes are given as human symbols even where the study used another organism, and not in the table's order.

Column: Table3.DOCX-0-Gene_name
Caption: Click here for additional data file
Genes (10): AKT1, BCL2, CCND1, CDK2, CDK4, CDK6, CDKN2A, EPHA2, HSP90AA1, PIK3R1
